Paper: PMC11618422
Gene lists read by software from the paper's tables and supplementary files (Rummagene). Names were converted to human gene symbols, whatever the organism studied; row order is not kept.

Column: ao4c07871.nxml-Table_3-slurry_nomenclature; ao4c07871.nxml-Table_4-slurry; ao4c07871.nxml-Table_5-slurry
Genes (9): C12orf57 C2 C3 C4A C5 C6 C7 C9 CS
